Paper: PMC13686117
Gene lists read by software from the paper's tables and supplementary files (Rummagene). Names were converted to human gene symbols, whatever the organism studied; row order is not kept.

Column: v1.xml-TABLE_2-Candidate_gene
Genes (7): CCDC82, FAN1, LIG1, MED15, MSH3, PMS1, PMS2

Column: MDS-41-2745-s001.docx-2-Candidate_gene
Genes (11): CCDC82, FAN1, LIG1, MED15, MLH1, MSH3, PMS1, PMS2, POLD1, RRM2B, TCERG1
